Paper: PMC6593602
Gene lists read by software from the paper's tables and supplementary files (Rummagene). Names were converted to human gene symbols, whatever the organism studied; row order is not kept.

Column: 12885_2019_Article_5816.nxml--Antigen; 12885_2019_Article_5816.nxml--TLR_type
Caption: TLR1, TLR2, TLR4, TLR7, and TLR9 were very highly expressed in NPC (Table **3**)  Expression of different TLRs in NPC in FinlandNegativeTLR1TLR2nuclTLR2cytoTLR4TLR5TLR7TLR9
Genes (6): TLR1 TLR2 TLR4 TLR5 TLR7 TLR9
